Source: Rummagene, which extracts columns of genes from supplementary tables. Genes are given as human symbols even where the study used another organism, and not in the table's order.

Genes (105): AQR ATM ATR BAP1 BARD1 BLM BRCA1 BRCA2 BRIP1 CDC40 CDC73 CDK12 CEP72 CHEK1 CHEK2 CRNKL1 DBI DDX3X DHX8 DUS3L E4F1 EFTUD2 EIF1AX EIF3A EIF3E EIF4A1 ERCC1 FANCA FANCC FANCD2 FANCF FANCI GNG5 H2AX HNRNPC IK ILF2 ISY1 LUC7L2 MED26 MED4 MED9 MRPS5 NBN NINJ1 NOP14 NUDT1 NUP62 OGG1 PALB2 POLR2A POLR2B POLR2C POLR2G POLR2I PRPF3 PRPF6 PRPF8 RAD51 RAD51C RAD51D RBM15 RBM8A RBMX RFC1 RFC2 RFC4 RNF8 RPA1 RPA2 RPL10 RPL13 RPL14 RPL18A RPL26 RPL5 RPL7A RPS6 RPS7 RPS8 RUVBL1 RUVBL2 SART1 SF3A1 SF3A3 SF3B1 SF3B2 SF3B3 SF3B4 SF3B5 SIN3B SLC75A1 SNRPA1 SNRPB SNRPD2 SNRPE SNW1 SON SUPT5H SUPT6H USPL1 WBP11 WDR48 WRN ZNF207
Column: mmc2.xlsx-Sheet1-Unnamed_2; mmc3.xlsx-Sheet1-Table_S2_Functional_analysis_of_putative_drivers_of_HRD_Related_to_Figure_4
Caption: female patients with cancer. Fisher’s exact test. See also Figures S2 and S3 and **Table S1**  Table S1. Identified causes of HR defects, related to Figure 3

Paper: PMC10694618
